Paper: PMC11750704
Source: Rummagene, which extracts columns of genes from supplementary tables. Genes are given as human symbols even where the study used another organism, and not in the table's order.

Column: 41591_2024_3355_MOESM3_ESM.xlsx-S8_step2_tx_uniq-EntrezGeneSymbol
Genes (56): AMY1A, LEPR, IGFBP5, ALDH1A1, ACADVL, DECR1, COL11A2, FAHD2A, SEMA6A, OMD, SUMF2, ERAP2, KREMEN1, C2, LRRC15, FAM20B, COL10A1, IL19, SIGLEC7, CHST9, SEMA6B, ECHS1, FCN3, PSAPL1, C1QTNF4, INSR, LPO, PLXNB2, GNPNAT1, AK2, COLEC11, NIT2, GRHPR, TARS1, STARD5, GARS1, IL1R2, CNTN3, ADGRF5, LINGO1, B3GNT2, BTD, PLXNA4, SLITRK5, HSPA1A, CHAD, KLB, SIGIRR, PTK7, SOD3, TIMP4, TNC, SHMT1, FBLN7, HS6ST1, PLA2G12A
